Paper: PMC9822106 (part 17 of 178)
Source: Rummagene, which extracts columns of genes from supplementary tables. Genes are given as human symbols even where the study used another organism, and not in the table's order.

Column: pcbi.1010761.s009.xlsx-Endo_GEMs-V1760
Genes (22): ZNF248, THADA, JUN, METTL16, PELI2, ZNF394, FOXO1, MXRA5, ANTXR2, ANPEP, UBA7, EZH1, ZNF524, RC3H2, TNFRSF12A, NAB1, TMUB2, ZBTB2, ALS2, STAT2, SIRPA, VPS13A

Column: pcbi.1010761.s009.xlsx-Endo_GEMs-V1761
Genes (26): TNFAIP2, ZNF117, TDRD3, CIPC, FRAT2, SMC1A, RXRB, SLC30A1, CXXC1, RELT, HSPA1B, ITGAE, RAB29, MGLL, MLLT10, TAF1A, HDAC7, STK39, EPHX2, ZNF33A, ATP13A2, CMIP, MKNK1, DAB2, FBN1, PCYT2

Column: pcbi.1010761.s009.xlsx-Endo_GEMs-V1762
Genes (27): OTULINL, PRKACA, AKAP12, AKAP7, MMP3, ASRGL1, POLL, CCL19, RBM10, TPRN, MBD5, CEP290, S100A16, PPFIA1, FAM110D, SH2B3, PIAS3, DRAM1, FAM117B, FLVCR2, NUP50, RCAN1, OGT, HMBOX1, ZNF571, SMG7, HSPB8

Column: pcbi.1010761.s009.xlsx-Endo_GEMs-V1763
Genes (28): SEC24C, ALOX5, ZIK1, PTPRE, PRRC2B, SETDB1, SPAG9, RNF113A, CHD7, L3MBTL3, GXYLT1, PAXBP1, SNAP47, MDC1, ANO9, WAPL, CREBBP, FASTKD5, ARID1A, TENT4B, NR4A1, SCPEP1, CD302, RAB3GAP2, ADRB2, CCDC144A, CCDC174, RBP1

Column: pcbi.1010761.s009.xlsx-Endo_GEMs-V1764
Genes (26): RPS6KB1, MICAL3, N4BP1, SUN1, RREB1, EEF1G, ST6GALNAC6, ZFYVE28, ZNF414, DST, METTL18, ATXN7, MIB1, CNKSR3, FYRD1, DUSP23, ATM, HSPB8, WDR6, SETD1A, SMAD7, PLPP1, CASD1, TUBGCP5, DRC8, MPHOSPH9

Column: pcbi.1010761.s009.xlsx-Endo_GEMs-V1765
Genes (27): MIGA1, FRZB, KLF9, YTHDC2, CAPN10, USP25, ZNF44, LSR, CEP78, CLCN7, PPP1R35, ZNF570, USP7, NUDCD3, POU2F1, CAV2, TNNT3, IL1R1, TK2, ZNF865, TBC1D10B, ATG7, HBEGF, SKIC2, ITK, TPCN1, PDPR

Column: pcbi.1010761.s009.xlsx-Endo_GEMs-V1766
Genes (28): CFL2, EML3, ECE1, LIMS2, KIZ, RAB9A, POLL, RC3H1, EGLN1, C3orf38, ATP5MGL, ZNF212, CXCL2, PPP1R9B, VPS13C, PHKB, RPRD1A, COQ10A, UTY, VPS37B, ARID3A, PPTC7, FUT8, PRKCH, METAP1D, ENTPD4, DNMT3A, STIM1

Column: pcbi.1010761.s009.xlsx-Endo_GEMs-V1767
Genes (26): CGRRF1, CDK19, ATG14, VPS9D1, SPATA13, TRIP12, ADARB1, LAYN, TSLIG2, SLC2A4RG, PDE7B, PIGG, AMT, SCO2, FOXK1, MGA, RPP21, PCIF1, TMEM181, ZNF880, AKAP8, RRAGB, FRMD4A, AQR, SENP7, PEX6

Column: pcbi.1010761.s009.xlsx-Endo_GEMs-V1768
Genes (27): TNFRSF10A, PI4KB, TBC1D5, TMEM120A, VPS41, MOAP1, ANO6, ANKRD36, FOXK2, SLC7A6, ANKRD17, TBCD, CHD3, JAG1, ZNF638, ETFBKMT, MOB1B, MTO1, GJA1, ABCD1, KIAA2013, INPP5A, CC2D1A, CAPN12, MAN2C1, CDKN3, IFI6

Column: pcbi.1010761.s009.xlsx-Endo_GEMs-V1769
Genes (26): TAF8, ATMIN, PRDM8, NDRG1, L3MBTL4, STN1, SRGAP2C, AGO3, COL6A2, DHX30, ZNF319, POLD4, HCFC2, ATF5, INTS3, POGK, YLPM1, ARRDC3, RHOU, MDM2, TRAPPC2, KDM7A, ADAMTS9, SAMD9, INPPL1, BRD3

Column: pcbi.1010761.s009.xlsx-Endo_GEMs-V1770
Genes (27): XYLT2, XAB2, ANAPC1, TP53INP1, PLEKHA2, EBF1, VPS18, DHX38, HBA2, PRDM8, DCAKD, UBR1, COL17A1, IRAG2, THADA, ULK2, KLHL17, USP25, ZBTB48, ISG20L2, PHTF2, ARHGAP24, EDEM1, NRROS, ADNP2, CLEC4A, CTBP1

Column: pcbi.1010761.s009.xlsx-Endo_GEMs-V1771
Genes (26): CRTC3, LRIG1, MMP9, MYH11, ARMCX5, KLHL9, SGF29, ZNF184, CATSPER1, ATF3, DXO, FAM110A, RPGR, EGLN1, TMCC1, RABL2A, APC, H2AZ1, RNF14, VIRMA, RAPGEF3, YTHDF3, MPP7, SF3B3, SCYL2, ABCD1

Column: pcbi.1010761.s009.xlsx-Endo_GEMs-V1772
Genes (28): MX2, ZFX, SNAP47, HIF1AN, ADM, H6PD, APAF1, BCKDHA, DPF3, RIC1, IL6ST, SLC25A36, FOXO1, ZSCAN12, CDK12, THBS1, ZNF836, ITFG2, AGA, TSLIG2, ZNF600, DIS3, TUBA1B, PLCXD1, NFIB, ZNF257, SLC25A38, TLR4

Column: pcbi.1010761.s009.xlsx-Endo_GEMs-V1773
Genes (23): ARL17A, MMP23B, YY1AP1, ANKRD52, TAF1A, CAPN10, CD69, ALOX5, RLF, JAZF1, KDM2A, SERPINF1, CXorf38, FBXO21, IL13RA2, DDHD2, MDK, PIK3R3, TBC1D15, SH2B3, SLFN11, LRG1, TUBGCP2

Column: pcbi.1010761.s009.xlsx-Endo_GEMs-V1774
Genes (24): ANKAR, ZNFX1, TNFRSF25, GNG4, PCBP3, TBC1D24, ISG20L2, LEPR, TMCO6, FBLN5, APP, CUL4B, ZSWIM6, ZBTB35, PLA2G6, LLGL2, RBP1, MORN3, PLPP3, USP33, VMAC, ZNF383, FAAP100, LYSMD3

Column: pcbi.1010761.s009.xlsx-Endo_GEMs-V1775
Genes (29): GRAP2, RAD9A, ACSF3, LAMP3, ARHGEF26, PPP1R15B, LINS1, VWA5A, GALC, RNF138, HECTD4, HEXIM1, CHRNB1, NFE2L3, TRIM5, SENP1, SMG5, CPNE8, TLNRD1, HOXB4, AQP1, AGAP2, PIGN, PLVAP, RERE, GAS6, NOL10, ADAMTS9, RNF169

Column: pcbi.1010761.s009.xlsx-Endo_GEMs-V1776
Genes (25): ZNF420, HEMK1, ZNF410, CDK13, CITED2, RIC1, ADARB1, TNXB, CASP2, TMEM181, PPP1R16B, SLC35A3, FUCA1, COCH, ANKZF1, KCTD20, TMEM164, PCED1A, ZCCHC10, AKAP7, TMEM135, DLG1, NXF1, AZI2, CTBP1

Column: pcbi.1010761.s009.xlsx-Endo_GEMs-V1777
Genes (25): VRK3, PYROXD2, RFX3, SHC1, UBN2, STMN3, MDM2, SOX4, PEAR1, LY6G5C, SNRK, ADAMTS4, NPRL3, ZNF708, ANKRD44, MCTP2, UNC119, PHLDB3, BTN3A1, PPP2R5A, PRRC2A, BICD1, GSPT2, ZNF441, RAMP3

Column: pcbi.1010761.s009.xlsx-Endo_GEMs-V1778
Genes (27): ID1, ATF7IP, YTHDC2, TMT1A, SEMA4A, MTHFR, XPNPEP3, PPP1R35, MT1G, SFI1, TCFL5, PRKAG2, CMTR1, KMT5C, F3, ZNF780A, TNFRSF9, TSC22D2, ANGPTL4, ZNF329, ZSCAN18, SERPINB8, TPM2, LPCAT2, HIPK3, POLR3E, H2AC20

Column: pcbi.1010761.s009.xlsx-Endo_GEMs-V1779
Genes (21): ZNF721, ZBTB22, SLFN13, WDR7, RARA, CCL28, ZNF692, NXPE3, COL1A2, MRI1, TMEM181, FEZ1, INSL3, CNN3, RPS29, TRPS1, CCDC146, ZNF726, UBE2W, HERC2, PLEKHM1

Column: pcbi.1010761.s009.xlsx-Endo_GEMs-V1780
Genes (27): REC8, ATG13, ZNF689, IFRD1, SLC2A3, HIPK3, ZNF669, TUBGCP5, RBM15, ARL4C, NQO1, STAT5B, TUG1, ZNF682, BNC2, CEBPB, ANKRA2, PLCB1, SLC2A11, PLAT, CCND2, CABP4, CMTM8, EID3, ADA, PLPPR2, DGCR2

Column: pcbi.1010761.s009.xlsx-Endo_GEMs-V1781
Genes (26): CABLES2, ZNF431, ZKSCAN1, PWWP2A, DENND4A, SPTY2D1, GPR15LG, USP28, GMEB2, SDR42E2, SH3YL1, BRWD3, SYNE3, CRADD, SFRP2, TTC38, VPS54, ATP13A3, MIDEAS, ANPEP, GATAD2A, CHN1, UVSSA, SUSD6, RCAN1, ABL2

Column: pcbi.1010761.s009.xlsx-Endo_GEMs-V1782
Genes (24): PPM1A, FBXO9, ZDHHC21, PURB, FLOT2, TRUB1, JADE1, TUT1, MVB12B, CTBS, YJU2B, NIN, TLE3, TMEM65, ZNF407, TRRAP, STYX, GARRE1, ARL8B, BLK, DENND4B, NOL9, SKIC2, ARHGAP11B

Column: pcbi.1010761.s009.xlsx-Endo_GEMs-V1783
Genes (26): ISG20, EPB41, KLF12, CFAP20, GMCL1, H2AX, FANCB, PPP3R1, LCORL, CNN3, MKLN1, KIF3A, KCTD12, ANKRD37, BMI1, RASA1, ADAMTS6, TUBB6, ZFP91, SGK3, AP4B1, ITGA9, LARP4B, ZNF512, FABP4, PPP1R15B

Column: pcbi.1010761.s009.xlsx-Endo_GEMs-V1784
Genes (27): TINAGL1, ULK3, ZNF142, ZNF568, WDR27, FCHSD2, OSBPL10, ST3GAL2, SERPINB9, GLMN, BBC3, PLVAP, GSTM3, NAA16, CEP295, ZDHHC7, NCDN, NOMO1, SERTAD2, PLCE1, CREB1, BLOC1S3, NRL, NFKB1, MKNK2, PATJ, UBE4A

Column: pcbi.1010761.s009.xlsx-Endo_GEMs-V1785
Genes (27): MTG1, PYROXD2, ITGB4, SHLD2, XAB2, MCRIP2, PRF1, CFH, SERINC5, LYAR, FHIP2B, ZNF787, SLC38A9, BMI1, ZNF785, NAMPT, ARHGAP12, CARF, DLG1, MFSD8, CNNM3, SLC2A13, TMF1, RNF170, SMAD5, VPS41, MARK2

Column: pcbi.1010761.s009.xlsx-Endo_GEMs-V1786
Genes (26): TRANK1, N4BP2, TAOK1, SLC25A42, CEP170, RYBP, MFGE8, SMAD1, UBR3, TAF1C, USP32, CCNB1, SFSWAP, APMAP, NR4A2, TRIM4, DAGLB, ACTR3B, DDHD1, DDX10, GAS7, HEATR1, DYSF, LCOR, U2AF1L4, TMEM176B

Column: pcbi.1010761.s009.xlsx-Endo_GEMs-V1787
Genes (27): ZNF564, ARAP1, ZNF507, RCOR1, NACC2, SLC25A37, B3GNT5, DENND4C, NELL2, SLC2A13, XAB2, BTBD9, H2AZ1, BCL9L, NREP, SCN3B, CEP250, DTX3L, L3MBTL3, PITPNM2, ASPSCR1, DENND2C, ZNF8, TMOD2, ZBTB35, RNASEK, STX1A

Column: pcbi.1010761.s009.xlsx-Endo_GEMs-V1788
Genes (27): PDE7A, AEBP2, LYSMD3, MBTPS1, SHISA2, AFF1, ARMC8, ABCB7, FKBP15, WRN, MTREX, SYNE1, RHPN1, SLC9A8, EML4, VAMP4, KIAA0825, HPSE, VPS13D, GRK5, S1PR3, RIN2, KAT2B, DMTF1, NSMAF, CDKN2AIP, D2HGDH

Column: pcbi.1010761.s009.xlsx-Endo_GEMs-V1789
Genes (25): PIK3R3, RNASE6, AGFG2, TBL1X, SH3TC1, STARD9, ZNF687, LATS1, MTUS1, B3GAT2, DMTF1, TAPBPL, TNRC6C, CDS2, LARP4B, SPON2, PLCL1, ABCA7, PALMD, NEDD1, MALL, ATP2B4, SCAPER, KIF1B, SGMS1

Column: pcbi.1010761.s009.xlsx-Endo_GEMs-V1790
Genes (27): GADD45B, SLC8B1, ARHGAP25, SEC23A, STK24, DZIP3, SAMD1, CREB1, CCDC18, FMR1, HGF, ACTA2, POM121C, ZNF397, RP9, CYBRD1, ZNF121, SMURF2, BRD3, MORC3, C18orf32, BANP, CDS2, ANKRD42, IL1R2, SUMO4, RINL

Column: pcbi.1010761.s009.xlsx-Endo_GEMs-V1791
Genes (27): LOXL2, BAG5, VPS45, REXO1, DENND5A, PLEKHF2, FXYD2, CALCOCO1, FBXO9, SF3B3, CLDND2, TAF1C, RPUSD2, UPP1, AGK, HEATR3, RASA4, PCOLCE, COL6A1, RRP12, USP28, POLI, SRGAP2, GPR68, SOX18, SYNE2, CIART

Column: pcbi.1010761.s009.xlsx-Endo_GEMs-V1792
Genes (23): RAB3D, SLC38A10, CEP350, SELENOO, ZNF395, ZCCHC7, NAA25, PLBD1, BTAF1, MBOAT7, S100P, U2AF1L4, TOP3B, DCAF16, RAB13, RFX1, ZNF880, IFRD1, C1GALT1, JAG2, CDYL2, TUBA1B, COL4A2

Column: pcbi.1010761.s009.xlsx-Endo_GEMs-V1793
Genes (27): TFEB, TMEM131, PPTC7, ERGIC1, MBD2, TNFRSF25, IFIT3, UBE3D, SLC39A9, BCDIN3D, GRHL1, H3C10, COL5A3, RNF220, RNF113A, TMEM107, TPK1, NUP43, ZNF793, SENP5, TBC1D19, ZBTB18, CSF1R, ESYT2, H2AZ1, ICE2, NLRX1

Column: pcbi.1010761.s009.xlsx-Endo_GEMs-V1794
Genes (26): XPO1, GPS2, PTPN12, DUSP14, ZBTB22, CAV1, PIEZO1, SUPT20H, TXN, RANBP2, MPRIP, IER5L, METTL4, KIF1B, POLM, PLEK, SLC39A9, ZNF48, CHERP, S100A8, ASGR1, PLEKHG3, ARID4A, SLC8B1, APOOL, PXDN

Column: pcbi.1010761.s009.xlsx-Endo_GEMs-V1795
Genes (26): BICRAL, MAVS, GNL3L, HYPK, SYNM, SEMA7A, SEC24B, ZNF770, INPP4B, DDIT4, OPN3, BRD10, NR2F2, FBXO3, GJB6, LMBR1L, WDFY3, FBLN5, RFX5, WDFY1, NUDT19, SPIDR, EVI5, DYRK1B, FBXO38, TMUB2

Column: pcbi.1010761.s009.xlsx-Endo_GEMs-V1796
Genes (26): HILPDA, KIAA0930, ZNF318, ZCCHC24, ZNF747, TFRC, CHUK, ZNF654, ZFX, SOD2, ERAP1, BTAF1, ZMYND11, RPS6KB1, DNAJC16, C2orf68, PDGFA, NBN, ATXN2L, STAM2, CITED2, RUBCNL, SMIM14, KLHL12, PRKCH, ZRSR2

Column: pcbi.1010761.s009.xlsx-Endo_GEMs-V1797
Genes (27): ZNF770, USP53, FBN1, RALGDS, XPO7, WDFY3, AVL9, GADD45G, ICA1, CPEB3, HBA2, SMNDC1, XPC, TYMP, GAN, IGFBP5, TSHZ1, SLC25A40, MIA3, UBXN11, KLK1, CUL2, DPEP2, DLC1, SRGAP2C, SNCG, OXR1

Column: pcbi.1010761.s009.xlsx-Endo_GEMs-V1798
Genes (25): ACAP3, DYRK1B, TATDN2, GCNT2, PTP4A3, SLC33A1, AEBP2, IFI44, RARA, QTGAL, RNF168, ERAP1, CCNT2, MPP1, EMP2, SLC8B1, ZNF397, MYO6, USP21, NIBAN2, CSRP2, CENPW, MAN2A1, TRAPPC10, MEI1

Column: pcbi.1010761.s009.xlsx-Endo_GEMs-V1799
Genes (26): GADD45G, ZNF862, ZNF792, UBR2, CATSPER1, RAB21, TXNRD1, HYAL2, AP3M2, TCTN3, PLCB1, TMEM245, PHLDA2, HPSE, UBE2S, UNC119, FABP5, GMCL1, FAM184B, UNKL, BCL3, MLC1, ATG14, METTL17, LARP4B, ZNF445

Column: pcbi.1010761.s009.xlsx-Endo_GEMs-V1800
Genes (26): PIK3C3, DENND3, FBXL3, ZMYM6, PURA, STIM2, DHX58, ORMDL3, APC, PANK3, DENND1B, PRDM8, PHACTR4, GGA2, YTHDF3, COL18A1, GGT5, AKT3, RABGAP1, TRAPPC10, ZNF302, ANKZF1, MAP4K5, TNFRSF18, AP3M2, NBAS

Column: pcbi.1010761.s009.xlsx-Endo_GEMs-V1801
Genes (25): WDR59, ZEB1, SNN, TLE1, ZNF587B, FAM111A, DCN, ZHX3, PIAS2, LTF, UBN2, SENP6, MAP3K12, NCOA7, POGZ, ADA, APOL3, RGP1, CUL2, MIGA1, DGLUCY, SAMD8, DUOX1, NDRG1, RASSF4

Column: pcbi.1010761.s009.xlsx-Endo_GEMs-V1802
Genes (26): ZNF281, ZC3H12A, LOXL2, PIGN, FAM13B, LRRC58, SLC43A1, ZNF212, KRIT1, ZC2HC1C, STAT5B, GPRIN3, TSC1, AKTIP, S100A16, PKN2, SELENOM, INPP5K, NLRC3, DUSP18, ZNF606, MTERF2, RFTN1, SNX30, AFTPH, RNPC3

Column: pcbi.1010761.s009.xlsx-Endo_GEMs-V1803
Genes (26): ZNF721, SGIP1, FIZ1, KCTD21, ZNF211, ATG2B, RHOV, UBA7, DCAF5, RNPC3, CRTC3, SLC11A1, SDR39U1, RANBP6, EPAS1, FAM53B, DNAJC13, RPS6KA3, CAMK2G, ATF7IP, MMP13, GNB4, MBD5, IL17A, PBX2, JMY

Column: pcbi.1010761.s009.xlsx-Endo_GEMs-V1804
Genes (27): NRL, F8, H2AC25, MAFF, CPEB4, CARF, PRKCH, SNRK, DBF4B, SENP7, CES4A, C11orf71, ARB2A, ZBTB4, MRE11, TAB3, HELZ, STMN3, GALNT11, IP6K1, UACA, NINL, HYAL2, RIC8B, RPTOR, ZNF266, ECM1

Column: pcbi.1010761.s009.xlsx-Endo_GEMs-V1805
Genes (19): TNK2, REL, TET3, HES4, SLC16A3, LSR, GTPBP1, F2RL3, PIGB, ALG6, CLASRP, RANBP2, ALDH2, ZNF316, CYB561D1, RAB3D, ZNF12, NEU3, NKRF

Column: pcbi.1010761.s009.xlsx-Endo_GEMs-V1806
Genes (26): ZMYM3, FRMD4A, KMT2C, PTTG1, DNMT3A, RELL2, PLPP5, PDIK1L, NUP214, DGKQ, CAMK2G, ALKBH6, S100A9, APAF1, PARP12, CD68, WDR48, SYNJ2BP, SPATA20, AVL9, FKRP, ULK1, HASPIN, MYO5A, ZBTB4, AFTPH

Column: pcbi.1010761.s009.xlsx-Endo_GEMs-V1807
Genes (26): ARHGAP1, RUNDC1, CSNK2A2, ZMYM3, PRSS23, LRRC8D, LRRC14, ATXN2, TMED5, ARHGAP25, RINL, ZNF136, CAMK1, PLK2, ZNF335, WDR11, SF3A1, AP1AR, CLK4, CFH, ERO1B, DUSP18, SEC24C, NOCT, UAP1, ZNF600

Column: pcbi.1010761.s009.xlsx-Endo_GEMs-V1808
Genes (27): CNKSR3, MAP2K4, IL4R, METTL18, CAMK1, VPS50, MICB, NBPF9, ZNF211, ZNF517, RANBP6, PTER, CUL9, SFRP2, KDM4B, THADA, ZNF429, RUFY2, ZNF787, TUBA1B, ZNF414, MYD88, LST1, AMFR, RRAD, PECAM1, LTF

Column: pcbi.1010761.s009.xlsx-Endo_GEMs-V1809
Genes (23): BRD9, SMAD3, ESYT2, CASD1, PYROXD1, SKIC2, KIF21A, CNNM3, LRRC28, INO80B, ZNF567, FBRSL1, IL1RAP, HAUS3, ZNF561, NFKBIA, MINDY2, ZNF786, TMSB15B, NLRC5, TMED8, CCDC91, ZNF414

Column: pcbi.1010761.s009.xlsx-Endo_GEMs-V1810
Genes (26): ANGPTL2, CACNA1A, CSAD, ASNS, CDK6, PDP1, RHOB, HMG20A, USP19, DIAPH2, IPO8, LIMS2, DNMT3A, ANKRD13A, ACACB, AKAP8, POLG, AMN1, CXXC1, ITFG1, VTI1A, ASB7, ATG16L1, NDRG1, IL23A, MYL9

Column: pcbi.1010761.s009.xlsx-Endo_GEMs-V1811
Genes (29): ZNF282, YLPM1, UNK, FBXO48, CCDC126, KLF7, KMT2C, RANBP10, D2HGDH, BBS2, INTS6L, ZRANB1, ZNF493, NPDC1, SCAI, NPIPB5, GRAMD1B, EXOC6, MZB1, MAP3K1, AP5Z1, CCDC186, RIMKLB, RBM41, HSDL1, SPRR3, HEY1, CHIC1, RB1

Column: pcbi.1010761.s009.xlsx-Endo_GEMs-V1812
Genes (25): USP4, C1orf162, MAP3K3, MAFF, RANBP10, CREM, NUP98, RANGRF, ZNF783, CPE, ZNF16, FAXDC2, CAV2, XAB2, ZC3H8, DDX60, IFIT3, ITPRIP, HELZ, PIBF1, ZNF677, SPATA20, ANKFY1, AP4B1, EHMT2

Column: pcbi.1010761.s009.xlsx-Endo_GEMs-V1813
Genes (27): COL1A2, GMEB1, SPARC, SHROOM4, TAF13, RELL2, ZSWIM6, CREBBP, ZNF780A, SMARCA2, MED23, FRAT1, OAF, H1-0, BRF1, FBRS, SPG11, GLYR1, INTS15, NUFIP2, DCAKD, ZNF669, EID2B, DYNC2I1, AP1S2, TBC1D5, ST3GAL1

Column: pcbi.1010761.s009.xlsx-Endo_GEMs-V1814
Genes (29): PRRT3, SAMD1, TSHZ1, TIFA, ATP2B4, XRCC4, ZNF844, DOCK9, KIF13A, RFX7, UXS1, ZBED5, ZNF780A, C5orf63, DEPP1, TMEM245, PLB1, RETREG3, CACUL1, CKS2, EXOSC6, ZBTB38, SERF1A, TTBK2, SYNM, CREB5, TM6SF1, TMSB15B, STX11

Column: pcbi.1010761.s009.xlsx-Endo_GEMs-V1815
Genes (27): SLC35A3, TMEM170A, NBPF11, CFAP410, ZNF44, FIZ1, SLC16A13, ATF3, FAM117B, SEC23A, CTCF, MICAL1, XAB2, ZNF394, ZNF335, FICD, CAPG, ATXN2L, FOXO3, LCORL, GRAMD4, RFESD, DHX38, PIGA, TMEM140, NKG7, ZNF561

Column: pcbi.1010761.s009.xlsx-Endo_GEMs-V1816
Genes (27): HCK, DCLRE1C, H2AC20, KLF9, CASP2, ZNF10, ZNF793, USP53, CPSF2, SLC4A7, ZMAT3, SLC26A11, HACD1, FAM219B, FRYL, RAF1, COG3, LIMA1, NSMAF, ADGRE2, KCNE1, KANSL2, ATMIN, LYL1, ADCK1, RETREG3, CDK10

Column: pcbi.1010761.s009.xlsx-Endo_GEMs-V1817
Genes (27): LETMD1, ELP2, UQCC5, TAMALIN, ZHX3, GATA2, ARHGAP25, ASF1A, BKGD, CTSV, RIF1, LINS1, APOBEC3C, PLEKHN1, FBXO32, DIS3L2, PIK3R1, TNKS2, ACOT7, TMCO6, CFP, SHROOM4, NOP9, MRTFB, SNRNP48, USF3, ASAH1

Column: pcbi.1010761.s009.xlsx-Endo_GEMs-V1818
Genes (26): PPP2R5E, NBN, SLC26A11, CBFA2T3, CCN1, KDM2A, EME2, ITGB4, UBE2S, TSLIG2, ATP6V1E2, KDM2B, FNIP2, ZNFX1, ZNF800, PRRT3, SLC10A7, DYNC2I1, SIGLEC10, CCNT2, ZEB1, ZNF592, RNF125, DIP2A, SETD2, ZNF318

Column: pcbi.1010761.s009.xlsx-Endo_GEMs-V1819
Genes (23): LILRB1, SOBP, SLC38A10, PTGR3, ABCA5, AOPEP, FSTL1, TMEM135, TMF1, C1orf21, ANKRD36, CRCP, SLC5A3, APH1B, SLC71A2, PLAGL1, SRBD1, ZNF562, POFUT4, PLPPR2, MBD2, LIG4, TFDP2

Column: pcbi.1010761.s009.xlsx-Endo_GEMs-V1820
Genes (26): COQ7, ATP2B1, HSDL1, MLLT3, GAK, SIRPB2, BBS9, PLK2, CENPC, GOLPH3, CHMP6, TOM1, OCEL1, CCDC82, MTERF1, ATP8B2, METTL15, COL4A2, TMEM131L, ARHGAP27, ZBTB20, ST6GAL1, CHD1L, ZBTB10, GCLC, SPIB

Column: pcbi.1010761.s009.xlsx-Endo_GEMs-V1821
Genes (26): RIPOR2, ANAPC1, UBR5, LIX1L, PGAP6, ZNF529, PREX1, BRD1, PLEKHG2, GALK2, EML2, GTPBP2, SOD3, SYNE1, OSGIN2, GABBR1, CMTM8, SETD1B, SIRPA, BST1, FAABTP, ZCCHC2, RNF4, INTS3, ARSB, OSBPL10

Column: pcbi.1010761.s009.xlsx-Endo_GEMs-V1822
Genes (27): CNKSR3, TSHZ3, LYNX1, H2AZ1, CAAP1, ZNF548, AVL9, RNF157, TAF8, GSTP1, GASK1B, PRPF18, ADGRG1, ATG9A, ZZEF1, GJB6, LAMC2, CTSC, CD14, SNAP47, HOXB4, JADE2, ABCA5, ZNF331, ZBTB37, AMMECR1, B3GNT5

Column: pcbi.1010761.s009.xlsx-Endo_GEMs-V1823
Genes (27): TBC1D5, CDKN1A, SPINT1, ITPK1, ARL5B, CPNE8, USP20, ZBTB7B, IRF8, RBSN, GLYR1, PRMT2IP, KPNA5, ISG20, DGLUCY, PDE6G, WDR59, XYLT2, RASA1, DDX10, BCDIN3D, ANKDD1A, TRIM41, KMT2D, KAT6A, RABGEF1, CTBP1

Column: pcbi.1010761.s009.xlsx-Endo_GEMs-V1824
Genes (24): AGER, COQ7, TINAGL1, TBC1D2B, NPTN, RYBP, TRPS1, CCDC14, PLXND1, POC5, CPPED1, TTC39B, CD69, GHRL, OGT, PRPS1, PLPP3, G2E3, SCN3B, BICD1, AFAP1L2, ARSG, USP24, NNMT

Column: pcbi.1010761.s009.xlsx-Endo_GEMs-V1825
Genes (25): TCTN3, CAMTA2, THUMPD1, TRAK2, DBT, GXYLT1, CEP290, SLFN13, SYNE1, ATG14, CLEC16A, ARHGEF6, TMEM107, TSPYL4, SAMTOR, SLC25A37, SNTB2, RIF1, SDCBP2, DISC1, UBR4, OCEL1, CIC, CD22, SF3A1

Column: pcbi.1010761.s009.xlsx-Endo_GEMs-V1826
Genes (23): IFI44L, TXNRD1, MAML3, FBXL3, PTTG1, ORAI2, CRKL, SSBP2, ZNF75D, GFOD1, PRMT2IP, BBS2, CDHR3, PI4KB, RP9, CLMB, FAM53C, PRR14, PLCXD1, DDIT3, IRAK4, IFI44, PPM1D

Column: pcbi.1010761.s009.xlsx-Endo_GEMs-V1827
Genes (29): PIAS3, SCT, CEACAM21, TBC1D9, SERPINB13, NUP160, BORCS5, PITPNC1, HDAC10, TINAGL1, TAF1, DCP1A, FAM167B, CCND1, PRIMPOL, KANSL1L, CASP2, MBTD1, CA13, FCF1, HELZ, ST6GALNAC3, PPP1R21, GRAP, ZBTB4, SYP, HSPA2, COG3, SLC7A7

Column: pcbi.1010761.s009.xlsx-Endo_GEMs-V1828
Genes (27): NSF, LOXL2, OXNAD1, ZNF74, TMEM167B, GOLGA4, SLCO2B1, ZDHHC7, ZNF76, EXOC2, ZNF75A, LETMD1, USP28, SLCO3A1, NUP43, USP32, MTRFR, SAMD9L, CTDSPL2, VPS13B, ID2, NRF1, CHORDC1, ABHD10, QSOX1, TENT4B, RAB1B

Column: pcbi.1010761.s009.xlsx-Endo_GEMs-V1829
Genes (27): POGZ, CNOT6, SIDT2, PLTP, THEM4, FSCN1, APOL2, ASB1, ZNF266, VPS54, CNBD2, INPPL1, CSNK2A2, NR2C1, FBXL17, TTL, HSPH1, GBP1, ZNF211, NAF1, LY6K, CBFA2T3, LPCAT2, ZNF525, ZNF880, EPC2, FAM53C

Column: pcbi.1010761.s009.xlsx-Endo_GEMs-V1830
Genes (26): DENND10, ZNF180, APOL3, TRIM11, SAMD8, TSLIG3C, MAN2A2, RGS2, ZSCAN9, ALG12, TASOR, TENT2, GTPBP2, RELCH, PDE4DIP, HINFP, ZNF583, STARD4, DHX40, SYNE1, TMX3, DIPK2A, ZNF350, TGM2, ZNF592, XKR8

Column: pcbi.1010761.s009.xlsx-Endo_GEMs-V1831
Genes (29): COG5, NVL, KIF21B, TLE1, TMEM181, SLC37A3, TOP3A, ZNF518A, ARMCX4, GPR160, SMPD1, STXBP5, HPS3, TMEM106B, TMEM87B, RUFY2, NGLY1, NAP1L5, CYB5R1, PPP3R1, MME, KBTBD11, HHEX, CLEC14A, ALG6, SULF1, S100A7, ZNF544, DHX30

Column: pcbi.1010761.s009.xlsx-Endo_GEMs-V1832
Genes (28): TNRC6C, JAG1, FCGR2A, KYNU, SETDB1, CORO7, TUG1, RASGRP3, PBXIP1, WDSUB1, WWP1, COL18A1, MARK2, HPS1, COL1A2, MED17, C3orf38, LRRC27, RNF103, PEX6, PCOLCE2, KIDINS220, TIPE1, KIAA1143, NBPF9, TIPARP, CCDC18, MAPRE2

Column: pcbi.1010761.s009.xlsx-Endo_GEMs-V1833
Genes (27): MAP1B, PEX26, IL3RA, TNF, GPATCH2L, TNC, F8A1, METTL8, PROCA1, COL4A1, ABHD15, BHLHE40, ARHGAP18, SNIP1, UBE3D, ARB2A, DKK3, CHST2, ZNF606, PLOD2, RHOBTB3, CNOT9, H1-0, ASNSD1, MCTP1, LDLRAP1, TSPAN2

Column: pcbi.1010761.s009.xlsx-Endo_GEMs-V1834
Genes (28): SPAST, THAP6, USP25, DUSP5, PHKG1, ANXA1, NUDT7, PRKAA1, KAT6A, HHAT, AGPAT3, FHL3, VPS41, FBXO9, ACTA2, NAAA, LMO7, RAP2C, DUOX1, NUAK2, ATP11B, EMSY, SORBS2, PHTF2, RPS6KA3, RSKR, B4GALT5, TSC22D1

Column: pcbi.1010761.s009.xlsx-Endo_GEMs-V1835
Genes (27): ANKRD44, SLC37A3, OAS3, TMEM131L, ZDHHC6, SPHK1, MCM5, ZNF654, DOK3, SLC38A10, SELE, FAM184A, TTC32, NUDCD3, AP3M2, A2M, SHLD2, CHD7, KRABD5, CORO7, ENDOV, LMCD1, USE1, HEATR5B, CDA, CAMK2D, RNF168

Column: pcbi.1010761.s009.xlsx-Endo_GEMs-V1836
Genes (26): ZNF518B, JCHAIN, PPP1R3F, PRCP, AGR2, RAB9A, IER3, ZBTB11, CXCL3, ZNF136, RPA4, ZNF783, CNNM2, ZNF646, HMGB2, APAF1, N4BP3, DSTYK, SAMD4B, HELLS, PIM2, RPL7, CDYL2, CKLF, PKIG, SENP7

Column: pcbi.1010761.s009.xlsx-Endo_GEMs-V1837
Genes (27): MTERF2, ISLR, BCLAF3, ACP5, GABBR1, TYW5, ATP11A, NHSL2, TYMP, PLAGL2, DHX38, ZNF385D, TPK1, COL18A1, CES2, LPCAT4, CSGALNACT2, SRGAP2B, ARHGAP27, AP1M1, ZKSCAN8, AP4S1, AP5M1, TRIM8, ZNF292, PLEKHG3, CCAR2

Column: pcbi.1010761.s009.xlsx-Endo_GEMs-V1838
Genes (28): SESTD1, EGR1, TMEM260, ZNF292, ZNF773, OLFML2A, TIFA, NEDD1, HDDC3, NXF1, ZMYND8, THSD1, PPP1R14B, SOCS2, TMEM144, ITGA2, NAMPT, AGPAT3, SP4, HIVEP2, SMAD1, CHRNB1, CAVIN3, NPPC, SDR39U1, ALOX5AP, MCRIP2, AQP1

Column: pcbi.1010761.s009.xlsx-Endo_GEMs-V1839
Genes (28): ZNF7, PM20D2, NMB, STAU2, BACH1, ASCC3, TCHP, GCH1, AGO4, RFX1, RC3H1, MNMIP1, C1R, EMP1, IER5L, TSPYL2, SMAD9, NPTN, LRRC14, ERGIC1, HSH2D, CLCN5, CASC3, DAGLB, EMP2, ZBTB21, BRD1, PITPNM1

Column: pcbi.1010761.s009.xlsx-Endo_GEMs-V1840
Genes (25): INTS3, PTER, DIS3, NADK, ZNHIT6, WHRN, MTSS1, MTMR3, CRTC1, BAG3, TBX1, TULP4, STXBP4, BCL2L11, ZNF844, MLYCD, ZCCHC8, ARL8B, PWWP2A, PABPC1L, ST6GAL1, MAML2, CREBBP, MACIR, FKBP4

Column: pcbi.1010761.s009.xlsx-Endo_GEMs-V1841
Genes (27): PPP1R16B, NEDD1, WWP1, EXOC8, GABPB2, DYNLL2, RNF38, FRMD4B, HELQ, KANSL3, CHD3, RAP1GDS1, TUBB2A, LPGAT1, TUBB, CAAP1, ZNF384, FEM1A, PHF2, MMGT1, GDPD5, ZNF790, KLK6, KLHL20, ARIH2, F8A1, STX3

Column: pcbi.1010761.s009.xlsx-Endo_GEMs-V1842
Genes (26): UBLCP1, R3HCC1L, CRTC3, PTPN9, ZNFX1, CABIN1, BNIP3L, CIART, MTMR10, BMPR2, ATAD2, ZNF440, RDH13, F2R, RFNG, CD68, SNRNP48, ARHGAP35, STAG3, PROX1, SUN1, RBMXL1, TYW5, ROBO4, HDAC9, TNFSF4

Column: pcbi.1010761.s009.xlsx-Endo_GEMs-V1843
Genes (25): TRPM7, RNF220, FEM1C, TAF3, TRIM5, CDADC1, ZNF225, RMND5A, IL6R, PLCL1, OTUD7A, RBM34, AP2B1, CCDC142, GIPR, GATAD2A, LTN1, VTI1A, CEP162, TUBGCP6, SRGAP2C, USP6, ATAD2B, DDIT4, PRKCA

Column: pcbi.1010761.s009.xlsx-Endo_GEMs-V1844
Genes (26): SAT1, RFFL, PPM1F, STIM2, FILIP1, LRRC7, NSMAF, PPWD1, BATF3, VEZF1, ZBED5, UNK, NAMPT, TXNDC11, TRIM8, SFXN3, PAQR6, SERPINF1, PLOD2, DMAC2L, SENP5, GAPDH, DSP, SLC16A7, GAB1, ADNP2

Column: pcbi.1010761.s009.xlsx-Endo_GEMs-V1845
Genes (28): TBL1X, PELI2, GCH1, PSEN1, ELMO2, ZNF707, TMEM140, NRDE2, USP51, ACAT1, AKAP17A, FBF1, YJU2B, MED23, DPYSL2, H4C8, KLHL25, CBL, PPM1F, TMEM168, MON1B, WIPF2, IQCB1, RANGRF, SPOPL, UNKL, ENDOV, ZNF793

Column: pcbi.1010761.s009.xlsx-Endo_GEMs-V1846
Genes (25): TDP1, GALNT1, WASHC1, SFRP1, FAM53C, KRT17, SHC1, ZNF506, H1-4, TAF3, PGBD2, SLC35E1, LGALS7B, SBF1, LGALS3, ENG, GMCL1, IL11, GNG7, AKT3, ADGRE1, XPO6, AGO2, ZNF487, TRIM33

Column: pcbi.1010761.s009.xlsx-Endo_GEMs-V1847
Genes (25): ZBTB40, KRABD5, RIGI, FOXK2, NPLOC4, DCUN1D1, DDIT3, AKAP17A, WWC3, EP300, ZNF668, CDC42EP3, PMS1, ZNF551, ESYT2, ZNF41, MED29, UQCC5, HEXIM1, ZNF770, FLVCR2, GALNT10, ME2, B4GALT5, SLK

Column: pcbi.1010761.s009.xlsx-Endo_GEMs-V1848
Genes (28): ZNF236, SETD5, HEXIM1, ZFP14, ZNF468, PROX1, SGSH, IRF9, FGFBP3, MAFB, CTSK, ARMH3, TRIM13, FBXW8, USP9Y, ZBTB22, ATP2B1, CTC1, GNGT2, GOLM2, IRF7, SNRK, ZNF865, CCDC186, AP1AR, RERE, USP10, LIPE

Column: pcbi.1010761.s009.xlsx-Endo_GEMs-V1849
Genes (27): CEP250, AGO1, SLC27A3, XRRA1, TRMT6, ZNF26, MEMO1, DPY19L3, VPS13C, MLH3, DENND1A, FEM1C, TUBB6, UNK, PDLIM5, GALNT10, ARL4C, ZNF600, ZNF506, NFKBID, RAP1GDS1, ZNF296, BRD10, KDM2B, SH2B3, ZEB1, RNF44

Column: pcbi.1010761.s009.xlsx-Endo_GEMs-V1850
Genes (26): ABHD14A, HAVCR2, HYCC2, PHF21A, KLF4, S1PR1, CTBP1, GABPA, CES2, PRKCH, UBE4B, SPNS2, RUNX1, CPT1A, HNRNPUL2, CHML, PLAGL2, PDGFRB, CHD1L, NPEPL1, PI4KB, NBN, CMKLR1, NCOA1, AEBP2, RPGR

Column: pcbi.1010761.s009.xlsx-Endo_GEMs-V1851
Genes (25): TRUB1, ZSWIM9, ADCY4, BBS2, GALC, FAM162B, DUOX1, TCFL5, RIPOR2, MBD5, DDX3Y, NFE2L3, ZSCAN9, IP6K1, NUP98, CISH, GPATCH1, MARCKSL1, ZNF264, SRGAP2C, CSNK2A2, CAPN15, POGLUT1, ZNF134, FKRP

Column: pcbi.1010761.s009.xlsx-Endo_GEMs-V1852
Genes (27): DNAJB1, ARL8B, ZNF141, FSAF1, PYROXD1, RPL3, PPIP5K2, PDK4, PANK4, TRAF1, RBKS, ZNF251, MAST4, HEXD, USF3, RBM27, MMP2, P2RY8, PPP6R3, CEP162, RENBP, HENMT1, RAD17, BTN3A1, SLC2A1, C12orf76, HEY1

Column: pcbi.1010761.s009.xlsx-Endo_GEMs-V1853
Genes (27): BEST1, CEP192, B4GALT5, DGKA, S1PR1, GEM, CEP135, ZNF814, SAMD9, DAAM1, ELN, PARP4, GALNT7, OPA1, CLASRP, TASL, C11orf71, RRM2B, LYAR, ZNF37A, LHPP, EPM2AIP1, CSRP2, IL33, NOTCH1, SP140L, FBXW7

Column: pcbi.1010761.s009.xlsx-Endo_GEMs-V1854
Genes (26): S100A2, RAPGEF2, ZNF385A, ALKBH6, KANK3, ZNF701, PATZ1, POLR2M, CLK2, C1orf162, CLEC11A, TUBB, KBTBD7, ATG16L1, FAABTP, ZNF790, NAB1, DDX60L, HDAC10, PLPPR2, PURA, PDK3, C2orf42, RAD54L2, NIPAL3, GATA3

Column: pcbi.1010761.s009.xlsx-Endo_GEMs-V1855
Genes (28): POLI, KHDC4, CD3G, TK2, ZNF317, ARNT, PRKAG2, ARHGEF2, HGSNAT, CRKL, PHLPP2, TUG1, SLC25A42, SNAI2, LATS1, THAP6, H2AZ1, GALNT6, RHOQ, ZNF678, NCOA1, LILRB1, HEATR1, GRK5, DDHD1, TRIOBP, EPHA2, SOCS5

Column: pcbi.1010761.s009.xlsx-Endo_GEMs-V1856
Genes (27): CRTC2, KLHL28, NHERF2, C5orf63, GDPD5, POLR2M, PPP1R35, CACUL1, NCF2, DIDO1, TUBGCP5, CEP85L, METTL4, SGMS1, XPNPEP3, COG1, SUSD6, VIRMA, HIP1, PIK3C2B, FOXO1, HIPK1, MFHAS1, NFATC2IP, POLD4, FAM199X, JCHAIN

Column: pcbi.1010761.s009.xlsx-Endo_GEMs-V1857
Genes (28): KANSL1, ARMCX4, GBA2, DCP1A, JADE2, PBXIP1, H2BC11, TYMP, ATP6V0A1, ZNF747, TP53INP1, LYRM7, PILRA, USP11, TMX3, BTBD7, MOAP1, C6orf47, DRAM1, STAU2, CCNG2, RPL23A, SPIDR, POFUT2, BTN3A1, VPS45, SLC39A10, NHSL2

Column: pcbi.1010761.s009.xlsx-Endo_GEMs-V1858
Genes (24): ZNF638, ADAT2, ST3GAL6, KPNA2, PXN, CRYZL1, CMC1, CSF2RB, ABHD3, ATP6V1E2, PNPLA2, ZNF18, DLG1, STXBP2, HBEGF, ESF1, RAB2B, EDN1, ZNF75D, CMTM8, HES1, PPP1R35, MED14, OCEL1

Column: pcbi.1010761.s009.xlsx-Endo_GEMs-V1859
Genes (29): MMP1, FBXO11, ABHD18, TINAGL1, HACD1, TNKS, ZNF335, DENND6A, GALNT6, PSME4, ASXL2, ZBTB11, EDN1, ZNF100, DNAH1, ZNF430, MXI1, RPS6KA3, TMEM140, IRF9, WRN, NR2C2, KRIT1, ZZEF1, HYCC1, CCDC146, ISG20, PCID2, TBCCD1

Column: pcbi.1010761.s009.xlsx-Endo_GEMs-V1860
Genes (28): HSP90AA1, MAML3, ACKR1, INSIG1, CXorf38, TTC21B, KCNMB3, PPBP, TMUB2, CREBBP, ABHD5, DLL4, LYPD3, DLG1, HAGHL, ZFC3H1, MYL1, PCIF1, ZNF597, PRR5, CEP85L, FLOT2, VPS41, SS18L1, CXCL14, WWTR1, INPP5B, LLGL2

Column: pcbi.1010761.s009.xlsx-Endo_GEMs-V1861
Genes (27): OSBPL5, PRIMPOL, ITPRIP, MXI1, ZNF407, ZBTB44, RARRES2, CD40, SARM1, MTSS1, TMEM80, KLF12, CUX1, NCOA3, SPP1, SPINK5, SENP1, ARHGAP27, KIF21A, NBN, SEC23IP, NBL1, ZBTB41, CLASP2, TDP1, GTF3C1, GPR162

Column: pcbi.1010761.s009.xlsx-Endo_GEMs-V1862
Genes (27): INTS8, RRN3, CLCN6, PRKACB, SH3TC1, ALDOC, APBA2, OTULINL, RALGDS, SLC2A3, TMEM167B, LGMN, FRYL, CERK, XPA, TOP2B, SPOPL, KIAA0040, FRY, VPS37B, ZNF91, SGK1, SEL1L3, OSBPL10, TRAPPC8, C18orf32, ING5

Column: pcbi.1010761.s009.xlsx-Endo_GEMs-V1863
Genes (27): TRAF5, KIF2A, CMIP, RFX5, PGAP6, ZNF44, PRCP, MTMR12, CGAS, RYBP, ST3GAL5, TTN, POLRMT, TULP4, RC3H1, ALDH5A1, DCAF1, RUFY2, KIF21A, TECPR1, ABCA7, FYCO1, PHTF2, TNFRSF25, RAB9A, KBTBD3, SETD4

Column: pcbi.1010761.s009.xlsx-Endo_GEMs-V1864
Genes (27): RIGI, RIN3, DENND4A, CYP24A1, ZNF683, SNCG, CDA, RNF41, CHD8, WDR5B, CD83, ELK3, FBXO34, POLG2, PCMTD2, ARL17B, PFKFB3, KIF21B, CCDC144A, THAP2, IKBKB, ELL, COG2, RGP1, TATDN2, FBXO11, ABCB7

Column: pcbi.1010761.s009.xlsx-Endo_GEMs-V1865
Genes (28): ACAP3, TMEM60, SERPING1, RFX2, SUPT6H, GDF11, SLC45A3, ZSWIM6, MON1B, MTMR9, CLEC4A, EZH1, SDCBP2, SLC12A6, KRT5, MMRN2, TIA1, MAP3K10, ATG13, XRN1, SMNDC1, TNFSF12, KIN, ARIH1, VPS36, MAU2, ZNFX1, TMEM45A

Column: pcbi.1010761.s009.xlsx-Endo_GEMs-V1866
Genes (28): JADE1, TLE1, NEDD1, PHKG1, CDKN2AIP, FHL1, PRPF39, ACCS, TAF1C, ARHGEF26, ZYG11B, SLC25A36, RASA2, CLASP1, DCAF5, MXI1, GAN, ELMO1, PIKFYVE, HIC2, ZBTB44, MAP3K3, ZNF567, HGSNAT, ABCA2, RSKR, IRAK4, BTG2

Column: pcbi.1010761.s009.xlsx-Endo_GEMs-V1867
Genes (28): PDGFD, IKZF5, ITPR1, RASSF2, RNF44, ABCB7, TRRAP, ZNF524, FGFBP3, CAVIN3, STARD3, ASPHD2, AARSD1, MTMR1, FKBP15, NCOA7, CAPN7, KBTBD2, RIN2, TNFRSF11B, GATAD1, H2AC6, ABCG1, MROH1, EFEMP1, TRAPPC2, IFITM1, SLC23A2

Column: pcbi.1010761.s009.xlsx-Endo_GEMs-V1868
Genes (27): H2AC25, SRBD1, USP10, GLUL, EPC2, SKIC2, AP5Z1, TSHZ2, RBM41, MNT, TET2, CD69, SESN3, CCL4L2, FAM8A1, NFIL3, SAMD4B, PIGB, LRCH3, HERC2, ADAT2, RGS16, PCOLCE, CTCF, EZH1, CSF2, MMAA

Column: pcbi.1010761.s009.xlsx-Endo_GEMs-V1869
Genes (26): PIGG, UBN2, UBQLN2, FADS3, RABL2B, PPWD1, PEX1, GTF2IRD2B, STARD4, MAN2C1, CHERP, OBI1, RNF44, EXOSC6, KRT6B, CALCRL, ADAMTS9, TNFRSF25, CTBS, ZNF182, SGK1, EEIG1, MFAP4, ADCK1, POLR3E, THUMPD1

Column: pcbi.1010761.s009.xlsx-Endo_GEMs-V1870
Genes (28): PFKFB3, RAB30, FIG4, ETS2, U2AF1L4, VPS26B, R3HDM1, THAP2, CHM, FDCSP, NCOA1, POLRMT, NAPEPLD, ADAMTS6, PDPK1, METTL3, DAGLB, AGO1, ELP2, HSDL1, DNAH1, ZKSCAN1, TGFB3, MCRIP2, DNMT3A, GIMAP7, ADGRF5, NOTCH4

Column: pcbi.1010761.s009.xlsx-Endo_GEMs-V1871
Genes (24): ABCC1, COL13A1, FAM76B, DIS3L2, LGALS3BP, GBP1, SECISBP2L, SIDT2, PPM1L, RDH10, LAYN, PHF21A, DENND3, KLF10, RPUSD2, PCGF3, BLM, ZRANB1, PRPF3, ATG2B, MSMP, CIC, FAM219B, FOXK1

Column: pcbi.1010761.s009.xlsx-Endo_GEMs-V1872
Genes (29): ASB8, ZNF273, ZNG1B, CBR4, CAMK1, FBXO32, RAB31, TSPAN13, POLR1F, SPRTN, ZYG11B, C2orf42, PITX1, DGLUCY, HK2, KDM4C, SUPV3L1, STK39, DCAF15, TFRC, TUBE1, POLRMT, CAMKK2, TNK2, ATP11B, CCL17, SHROOM4, VCAN, NFKB1

Column: pcbi.1010761.s009.xlsx-Endo_GEMs-V1873
Genes (24): NRP2, NRIP1, FIZ1, IDE, EEF1G, C6orf136, MAPK14, RC3H2, CYP4V2, TTLL3, KICS2, RNF19B, FAM53C, DIDO1, DPP8, SSBP3, COCH, DERL3, BROX, GPR155, ZNF445, RAB5B, DCP1A, ASAP1

Column: pcbi.1010761.s009.xlsx-Endo_GEMs-V1874
Genes (25): RXRB, GATD3, CEMIP2, LYNX1, BAG3, STXBP3, CHSY1, CATSPER2, NBEAL2, USE1, ARIH1, PLA2G6, POMT1, ZDHHC18, ZNF528, GIGYF1, AKAP11, ATP7A, KAT7, SCAF8, IFFO1, ZNF688, SULT1C4, NCF4, PUS7L
